Gene lists read by software from the paper's tables and supplementary files (Rummagene). Names were converted to human gene symbols, whatever the organism studied; row order is not kept.

Genes (7): C9 C2 C3 TWF1 C7 C4A C5
Column: 12870_2018_1268_MOESM6_ESM.xls-Additional_file_6-Unnamed_4; 12870_2018_1268_MOESM9_ESM.xls-Additional_file_13-Unnamed_3
Caption: When C1**6**  Conditional identified QTLs and consensus QTLs obtained for C16:0 in six environments. (XLS 50 kb)

Paper: PMC5865336
